Paper: PMC7502202
Source: Rummagene, which extracts columns of genes from supplementary tables. Genes are given as human symbols even where the study used another organism, and not in the table's order.

Column: 12957_2020_2025_MOESM1_ESM.docx-3-Feature_names
Caption: The study enrolled from the Cancer Genome Atlas lung adenocarcinoma (TCGA-LUAD) project [**1**]  Additional file 1: Table S1: Summary of distribution and EFS association of clinicopathologic variables and genes with top 10 mutation frequencies used in the study. Table S2: Description of input feature sets and the size of feature space. Table S3: The summary of C-index, related to Figure S2. Table S4: The name and coefficient of features of the selected combinatorial model. Table S5: Summary of p values of the coefficients in models fitted with single or multiple risk scores on the testing datasets. Table S6: Summary of model fitting results (likelihood ratio test) and median survival time (in days) of higher- and lower-risk subgroups within each sets of patients. Table S7: Summary of 5 immune-related genes commonly identified as differentially expressed within all patients, stage IIB and IIIA subgroups. Table S8: List of the TCGA ID for the higher or lower-risk subgroup as stratified by our proposed score. Figure S1: The Kaplan-Meier curve for EFS of 408 patients enrolled in this study. Figure S2: The C-index of models developed based on single type of data (A) combined feature sets (B) and models with interaction covariates (C). The white box summarized C-index for models selected from cross-validation (1 standard error rule), while the gray box for those from testing. Abbreviations can be referred to Table S2. Figure S3: Kaplan-Meier curve of higher- and lower-risk subgroups stratified by cln-score within different sets of patients. The sets from A to F are: A, all patients; B, testing set; C, patients in AJCC pathologic tumor stage IA; D, patients in AJCC pathologic tumor stage IB; E, patients in AJCC pathologic tumor stage IIB; F, patients in AJCC pathologic tumor stage IIIA. Figure S4: Barplot summary of inferred relative fractions of cell types (A) and volcano plot summary for the significance of difference in immune cellular compositions between the higher and lower-risk subgroup patients (B)
Genes (21): PKHD1, VEGFC, KMT2C, ZMYND12, ABCA13, ARMH1, UBXN11, FRMD6, CSMD3, CD109, CES4A, CTNNA2, BIRC6, ZNF521, SGPP1, ARFGAP1, EPHA3, AHNAK, CCL20, DNAH5, DKK1
